Paper: PMC4897788
Gene lists read by software from the paper's tables and supplementary files (Rummagene). Names were converted to human gene symbols, whatever the organism studied; row order is not kept.

Column: srep27571.nxml--Compound
Caption: but in a unique pathway. The results were expressed as IC50 values, presented in **Table 3**  Kinases inhibitory activities (VEGFR2, FAK and HER-3) of representative compounds (C9, C10, C13, C15, C17 and C20)VEGFR-2C9C10C13C15C17C20
Genes (8): C12orf57, C2, C3, C4A, C5, C6, C7, C9
